Paper: PMC13751454
Gene lists read by software from the paper's tables and supplementary files (Rummagene). Names were converted to human gene symbols, whatever the organism studied; row order is not kept.

Column: Supplementary_file_1.docx-6-Code; Supplementary_file_1.docx-13-Code
Genes (5): BAG6, C6orf47, CLIC1, GPANK1, PRB3
